Source: Rummagene, which extracts columns of genes from supplementary tables. Genes are given as human symbols even where the study used another organism, and not in the table's order.

Genes (5): CHMP2A CHMP4B CHMP1B CHMP2B CHMP3
Column: v1.xml-TABLE_1-Antigen

Paper: PMC12586888
